Paper: PMC8158437
Source: Rummagene, which extracts columns of genes from supplementary tables. Genes are given as human symbols even where the study used another organism, and not in the table's order.

Column: Table_2.xlsx-Table_A-Unnamed_5
Caption: in the HT group in comparison with the H group ( Figure 1A and **Supplementary Table S2A**)  Click here for additional data file
Genes (374): ELN, DDR2, MORF4L1, NELFCD, CD248, IFI16, RRBP1, CLN5, SYNPO2, ANXA4, SLC44A2, GRN, DKK1, EPX, NPC2, DPP4, LIMCH1, RNASET2, FAS, SUMF1, GOLM1, C4B, URB2, MAD1L1, PDGFRB, CNN3, RAB3C, POLRMT, SLC44A1, CAMK2D, CD274, RCN1, H1-0, BPNT1, MTCL3, TSN, GFRA1, GATM, NPM1, NUTF2, TFPI2, CAPN5, ICAM1, TTC39C, COBLL1, ARG1, CRIM1, PSME2, CYBA, C3, OLFM4, SGCE, ADIRF, SNAP23, GPNMB, KCTD12, CUL4B, THBS1, SLC26A6, ARHGDIB, PLAT, DDX5, SOD1, ITGB2, RGN, H2AC21, LRRC8E, CNN2, CYCS, PGM5, SASH3, S100A6, STK26, SMARCC1, COL12A1, GDF15, SAMHD1, PSG5, SEC11C, PEBP1, GNAS, ARHGAP10, NCF4, SDF4, BASP1, PTGS2, LRRC8A, ANXA6, SERPINA3, CSRP1, TRAF1, JAM3, IRAG1, RECK, BIN2, MXRA8, IGFBP5, MYEF2, PC, GPRC5A, IL10RB, BIN3, FDFT1, TNC, ACAN, CORO1C, TUBA4A, MAN2B2, UBLCP1, CALU, RP2, GLRX, F2R, TOP1, TALDO1, PTMS, GNA11, EEA1, MICALL1, CANT1, FARP1, TMEM119, TRIM13, GSTM2, GNS, LANCL1, TAOK1, MCAT, MBD1, TGFBI, STOM, ALOX5AP, HDGF, ANXA3, HIP1, LRRFIP2, APOB, GSR, MSH6, TGFBRAP1, TPD52, TOP2A, PSAP, LOXL3, SSB, MLF2, VILL, NDUFAF7, ZFP36L1, RPL27, SYMPK, EIF3K, RCN2, ANXA1, RBM39, CDH13, RPL21, SURF6, DNAJB9, SLC38A2, TMEM128, WNT5A, SGCD, ACADL, MPO, SNRPC, CCN2, COL2A1, SZRD1, PTPRS, HMGN4, FHL2, TNFRSF10B, COL6A2, CORO1A, ACTA1, RPL34, SYNM, PRNP, TPM4, DNAJC5, PDLIM4, F10, LMOD1, RCC2, RAP1B, NOLC1, PDLIM1, C18orf32, ATP13A3, TGM2, HNRNPC, IBTK, CTSK, PGAM4, ARSK, CYP51A1, TUBB4B, TRIM23, ANO6, DDX39B, CEMIP, MARCKSL1, CD36, MARCKS, TRIM22, CSRP2, CD151, TLN2, PLXNB2, SYNPO, NUCKS1, POFUT1, L1CAM, ANXA5, TUBA1C, CIRBP, LMO7, HEXB, OSTF1, CNN1, RHOA, AK1, APLP2, DEK, H1-10, MCM3, SQLE, ANKLE2, TENT5A, POFUT2, PCDHGB5, PYGL, WASHC4, GRIN2A, CYBB, PAWR, SMARCA4, DHRS3, MT2A, CP, TGM1, WAS, ANTXR1, RFC2, DSP, FKBP3, GNAI1, B4GALT1, SLC35D1, SORD, SP100, ATL2, BAG6, ALDH2, TERB1, EHD2, WBP2, F13A1, ITM2C, SUMF2, QKI, SUMO4, CCNK, S100A11, OR5B2, GTF3C4, QPRT, PSTPIP1, SERPINB2, ADAMTS1, CMBL, DAG1, C1orf35, MRAS, NUP210, ADA, MANBA, EML2, KCNAB2, MTHFD1L, INPP5A, CYBRD1, CD81, MFGE8, SH3BP1, DNMT1, ANP32A, ZNF598, SCPEP1, DNASE2, MGAT5, PYCARD, TPD52L1, GPC1, HSD11B1, LCP1, PAM, FADS2, PTPN6, THBS2, RPL19, PACSIN3, GM2A, C1QTNF1, DUSP3, LUC7L2, CTSB, TMPO, MOXD1, RRAS2, CALD1, CAVIN2, TTYH3, HPX, S100A10, GJA1, CALM3, PAXBP1, FBLN2, ATP2B4, NEGR1, TAGLN2, TPM1, FKBP2, SEC14L4, CHSY1, FMNL1, ARID1A, LUC7L, APEX1, RPL35, ANP32B, TIMP1, RASA2, SERPINE2, PLAUR, MTHFD2, FGB, DIPK2A, DES, ALDH1A1, NFKB2, SDC2, MAVS, GNG12, HPR, RASSF1, NENF, COL6A3, RAB32, BDH2, PTPRC, FHL1, DCUN1D1, PCDH18, TOE1, IRF2BPL, BAZ1A, DDAH1, AHNAK, EXOSC10, MYDGF, FAR1, LAMP1, FGR, GNB2, RFC4, CD9, FUCA1, RBMX, MTDH, SNX3, SH3GL2

Column: Table_4.xlsx-Table_B-Unnamed_9
Caption: adhesion molecules (CAMs), Rap1 signaling pathway, and calcium signaling pathway ( Figure 5A and **Supplementary Table S4**)  Click here for additional data file
Genes (87): MARCKSL1, MGAT5, MCAT, PLAUR, MAD1L1, NCF4, WASHC4, ARG1, TNC, HPR, FGR, RASSF1, SLC26A6, ZFP36L1, NUP210, DSP, EXOSC10, MT2A, CORO1A, RFC4, C3, CYBA, FADS2, CD274, ALOX5AP, MPO, SERPINB2, NFKB2, RASA2, CYBB, GDF15, SEC11C, ARID1A, DDX5, PC, ITGB2, PTPN6, SQLE, OR5B2, F10, B4GALT1, TRAF1, CYP51A1, NDUFAF7, PTGS2, COL6A3, ELN, PLAT, GATM, MTHFD1L, CHSY1, CP, LAMP1, MTHFD2, ARHGAP10, HIP1, ALDH2, C4B, MCM3, RFC2, SYMPK, H2AC21, TGM2, SMARCA4, TOP2A, HSD11B1, PTPRC, COL6A2, PSTPIP1, GRIN2A, WAS, CANT1, DNMT1, MSH6, EPX, FDFT1, SMARCC1, PGAM4, CYCS, ACADL, FGB, FAR1, DES, ICAM1, TIMP1, ARHGDIB, COL2A1

Column: Table_4.xlsx-Table_D-Unnamed_9
Caption: adhesion molecules (CAMs), Rap1 signaling pathway, and calcium signaling pathway ( Figure 5A and **Supplementary Table S4**)  Click here for additional data file
Genes (115): MANBA, RHOA, CD81, PSAP, CTSK, MAVS, FAS, IRAG1, GNA11, FHL2, MRAS, RGN, DNASE2, PSME2, GPC1, FUCA1, CALM3, TPM1, HNRNPC, THBS2, SORD, RPL19, CD9, GNAS, RRAS2, RAP1B, WNT5A, ADA, GNAI1, CUL4B, RECK, GNG12, TPM4, POFUT2, PDGFRB, TNFRSF10B, CAMK2D, SH3GL2, DKK1, PYCARD, RPL34, MARCKS, THBS1, GJA1, ALDH1A1, DHRS3, SNRPC, COL12A1, SLC44A1, DPP4, TUBA1C, IFI16, DAG1, PLXNB2, TLN2, CLN5, TALDO1, SNAP23, SP100, F13A1, QPRT, NEGR1, ANTXR1, HEXB, TUBA4A, GNB2, CALD1, PYGL, SDC2, SUMO4, APOB, CD36, GM2A, LMO7, SLC44A2, INPP5A, RRBP1, BDH2, FHL1, DDX39B, SUMF1, AK1, RBMX, CCN2, GNS, CTSB, NPC2, SYNPO, CYBRD1, DNAJC5, ATP2B4, TUBB4B, IL10RB, APEX1, SOD1, BPNT1, PRNP, GSTM2, SNX3, SGCD, RPL27, F2R, MAN2B2, JAM3, L1CAM, SSB, RPL21, RPL35, EEA1, EHD2, SLC38A2, TAOK1, DUSP3, GSR, POFUT1

Column: Table_4.xlsx-Table_F-Unnamed_9
Caption: adhesion molecules (CAMs), Rap1 signaling pathway, and calcium signaling pathway ( Figure 5A and **Supplementary Table S4**)  Click here for additional data file
Genes (202): TRAF1, SNRPC, C3, DNASE2, MT2A, GM2A, CHSY1, EXOSC10, SH3GL2, ZFP36L1, GNS, PLXNB2, ICAM1, RPL27, PLAUR, THBS1, ATP2B4, CD81, ARHGAP10, SUMF1, GNAS, SLC26A6, MCM3, TIMP1, INPP5A, MAVS, PYGL, SQLE, RGN, FGB, HPR, BPNT1, CCN2, IRAG1, HEXB, NUP210, WNT5A, GPC1, RRAS2, NFKB2, ITGB2, PC, MSH6, HIP1, GRIN2A, FHL2, GJA1, RAP1B, FUCA1, ELN, RHOA, NEGR1, TPM4, CORO1A, CTSB, MARCKSL1, NCF4, CYCS, EEA1, WAS, POFUT1, TUBA4A, WASHC4, MAD1L1, HNRNPC, GNAI1, TUBA1C, SNX3, FHL1, SYMPK, LMO7, COL12A1, HSD11B1, COL6A3, NPC2, PDGFRB, H2AC21, TOP2A, IL10RB, F10, PTGS2, COL2A1, EHD2, COL6A2, CD36, MTHFD1L, RRBP1, PSME2, RECK, SSB, PTPN6, DHRS3, PGAM4, ADA, CUL4B, GNG12, SEC11C, CYBB, PSAP, DNAJC5, SNAP23, PLAT, FADS2, DKK1, DAG1, MCAT, SOD1, CD274, MGAT5, FDFT1, FAS, TAOK1, RASSF1, DES, ALOX5AP, MTHFD2, RPL19, SLC38A2, ANTXR1, FAR1, ARID1A, ACADL, CANT1, CP, SLC44A2, QPRT, MANBA, SP100, SMARCA4, NDUFAF7, SORD, CYBRD1, DUSP3, EPX, TPM1, RPL21, CALM3, SLC44A1, RFC4, DSP, RFC2, L1CAM, AK1, ALDH1A1, CALD1, TUBB4B, RASA2, CTSK, CLN5, SUMO4, GSTM2, SDC2, CAMK2D, PRNP, TGM2, LAMP1, DPP4, RBMX, DDX39B, APOB, SYNPO, GNA11, IFI16, OR5B2, TNC, POFUT2, MAN2B2, CYP51A1, SERPINB2, PYCARD, CD9, ARHGDIB, MRAS, JAM3, BDH2, MPO, FGR, TALDO1, TLN2, THBS2, GDF15, CYBA, GSR, C4B, TNFRSF10B, DNMT1, PSTPIP1, ALDH2, GNB2, MARCKS, DDX5, ARG1, RPL34, GATM, SGCD, APEX1, F13A1, SMARCC1, B4GALT1, RPL35, PTPRC, F2R

Column: fcimb-11-643001.nxml--Protein_gene; Table_7.xlsx-Table_S7-Unnamed_1
Caption: 1 (TOP1), and probable ATP-dependent RNA helicase (DDX5)—were selected for analysis. As evident from **Table 2**  Comparison of the quantification results of TMT analysis and PRM assay of candidate DEPs in the HT vs. H and HT vs. T groupsPLXNB2ANXA1EEA1TOP1DDX5DSPHSP90MIC2MIC1ROP5HSP28GRA12
Genes (8): EEA1, TOP1, PLXNB2, ANXA1, HSPB1, DDX5, CD99, DSP

Column: Table_3.xlsx-Table_A-Unnamed_10
Caption: component, biological process, and molecular function categories were significantly enriched ( Figure 4 and **Supplementary Table S3**)  Click here for additional data file
Genes (144): MTCL3, MAD1L1, MLF2, ICAM1, ZFP36L1, MCM3, PTPN6, TPD52, MT2A, SH3BP1, F10, PSTPIP1, LAMP1, SQLE, PTPRC, LUC7L2, ALDH2, WAS, FGR, BAZ1A, STK26, CYBA, PLAT, LUC7L, RAB3C, LRRC8A, DDX5, C3, SYMPK, ELN, FGB, TOP2A, DNAJB9, GOLM1, RASSF1, SERPINA3, NUP210, DIPK2A, RFC2, DSP, HIP1, COL2A1, NCF4, MCAT, NDUFAF7, ATL2, QKI, OLFM4, MARCKSL1, NELFCD, FADS2, B4GALT1, TFPI2, RCC2, ANKLE2, PGAM4, TIMP1, DEK, EIF3K, CANT1, DNMT1, SYNM, MORF4L1, EPX, BIN3, PTGS2, PAXBP1, GRIN2A, SERPINB2, MGAT5, ARID1A, COL6A2, BIN2, FDFT1, FAR1, URB2, KCTD12, ACADL, TOE1, NOLC1, TGFBI, SLC35D1, PAWR, TRAF1, SMARCA4, CYBB, SMARCC1, GTF3C4, LCP1, SLC26A6, KCNAB2, VILL, TNC, C4B, LOXL3, PLAUR, MTHFD1L, HPR, CORO1A, TGM1, OR5B2, CYP51A1, ARG1, C1QTNF1, CHSY1, ACTA1, DES, TRIM13, TOP1, RFC4, TENT5A, ARHGAP10, CD274, FMNL1, NFKB2, LRRC8E, TGFBRAP1, C1orf35, GDF15, POLRMT, H2AC21, ALOX5AP, CP, TMPO, ITGB2, MPO, BAG6, SERPINE2, PC, GATM, HSD11B1, ARHGDIB, EXOSC10, SASH3, TGM2, SAMHD1, MTHFD2, SEC11C, IRF2BPL, COL6A3, CYCS, RASA2, HPX, MSH6

Column: Table_3.xlsx-Table_B-Unnamed_10
Caption: component, biological process, and molecular function categories were significantly enriched ( Figure 4 and **Supplementary Table S3**)  Click here for additional data file
Genes (219): PEBP1, RPL35, RPL19, INPP5A, ANXA4, BASP1, TPM4, GNAS, FARP1, PAM, ANTXR1, LMO7, WBP2, RBMX, TALDO1, CSRP2, GPRC5A, SDF4, RAB32, SSB, HMGN4, CYBRD1, MYEF2, CDH13, FKBP2, H1-10, DDR2, MXRA8, GNB2, DAG1, GNS, CAMK2D, ADA, DCUN1D1, CD9, MRAS, CTSB, NUCKS1, PLXNB2, ANXA1, DUSP3, S100A6, ANO6, GNA11, RPL21, PYGL, APLP2, FAS, FUCA1, FHL1, MFGE8, LMOD1, CSRP1, APEX1, IGFBP5, RPL27, MAVS, FHL2, PDLIM4, SGCE, PDGFRB, PACSIN3, S100A11, CNN2, TTYH3, JAM3, LANCL1, CD248, IBTK, AHNAK, GSR, BDH2, CTSK, TMEM119, GSTM2, TSN, HNRNPC, CCN2, F13A1, CAVIN2, NUTF2, PYCARD, FKBP3, RHOA, RCN2, IFI16, THBS2, ANXA3, SEC14L4, SH3GL2, NPM1, S100A10, CCNK, DKK1, TNFRSF10B, IRAG1, PSAP, GJA1, PCDH18, CUL4B, RP2, ATP13A3, ANXA6, TAGLN2, MICALL1, CD81, CEMIP, TUBA1C, CMBL, PDLIM1, L1CAM, RGN, ALDH1A1, SNX3, TERB1, H1-0, ARSK, ITM2C, PTPRS, MAN2B2, F2R, STOM, TRIM22, CALD1, GPNMB, PRNP, GRN, MANBA, CAPN5, GLRX, RNASET2, BPNT1, PCDHGB5, SOD1, MYDGF, HDGF, IL10RB, APOB, SLC38A2, DHRS3, RPL34, WNT5A, OSTF1, TPM1, SCPEP1, MTDH, GNG12, PSME2, TLN2, SGCD, CRIM1, DDAH1, MBD1, RECK, GNAI1, SUMF2, NPC2, C18orf32, SYNPO2, SORD, SLC44A1, GFRA1, COL12A1, DDX39B, TPD52L1, LIMCH1, NEGR1, CLN5, PGM5, POFUT2, TUBB4B, EML2, THBS1, SNAP23, DPP4, AK1, QPRT, RRAS2, MARCKS, DNASE2, SDC2, GM2A, CORO1C, NENF, HEXB, FBLN2, PSG5, ADAMTS1, RCN1, SP100, POFUT1, RRBP1, CALU, MOXD1, CD151, SLC44A2, TUBA4A, SNRPC, ANP32B, CNN1, CNN3, TAOK1, DNAJC5, GPC1, RAP1B, ATP2B4, CALM3, EEA1, ADIRF, SUMF1, COBLL1, EHD2, CD36, TRIM23, CIRBP, ANXA5, ACAN, SYNPO, SURF6
